Source: Rummagene, which extracts columns of genes from supplementary tables. Genes are given as human symbols even where the study used another organism, and not in the table's order.

Genes (20): FHIP1A CFLAR SIPA1L2 BCL6 SH3BGRL3 SCN9A MAP3K21 ATRNL1 UBXN11 MSL2 POLR1B POC1B RFTN1 CEP85 PPP2R3A SCN1A SCN7A LCORL ATP2B1 PCNX2
Column: animals-15-00775.nxml-Table_3-Name

Paper: PMC11939179
